Paper: PMC6651121
Gene lists read by software from the paper's tables and supplementary files (Rummagene). Names were converted to human gene symbols, whatever the organism studied; row order is not kept.

Column: materials-12-02104.nxml--SPs
Caption: phenomena. Three-dimensional testing was conducted on the specimens. The composites exhibited excellent dimensional stability. **Table 4**  Summary of thickness swelling test results for PVDF–SSPF compositesSP1SP2SP3SP4SP5Mean
Genes (5): SP1 SP2 SP3 SP4 SP5
